Paper: PMC9449393
Gene lists read by software from the paper's tables and supplementary files (Rummagene). Names were converted to human gene symbols, whatever the organism studied; row order is not kept.

Column: ab-21-0441.nxml--Primers
Genes (5): DLK1, CPT1A, CPT2, ACOX1, FABP4
